Paper: PMC13638803
Source: Rummagene, which extracts columns of genes from supplementary tables. Genes are given as human symbols even where the study used another organism, and not in the table's order.

Column: v1.xml-Table_1-Gene_miRNA_name
Genes (5): ANGPT2 VEGFA GAPDH MMP9 HIF1A

Column: v1.xml-Table_2-Genes
Genes (20): PTK2 CXCL8 RAC1 MMP9 ANGPT2 COL4A1 SOD2 VEGFA F3 NOTCH1 PTGS2 MMP1 MET SPP1 PGF MMP3 PLAU IL6 HIF1A CXCL10

Column: 432_2026_6550_MOESM1_ESM.xlsx-Sheet1-Gene_Symbol
Genes (171): MMRN2 FGFR1 STAT3 ISM1 CXCL12 FLT4 EPO BCL2 PLG ANGPT1 PROK1 NRP2 PRKD1 CXCR4 ETS1 ITGA5 SPP1 MYC PLAU KIT ADAMTS1 VEGFC HPSE RAC1 AKT3 TNMD ANGPTL4 EPHB4 JAG1 PDGFRB ERBB2 CCN1 MTOR TGFBR2 ACE CNMD RECK IL10 ANGPTL3 BAIAP2 TYMP CDH5 NRP1 HMOX1 ARNT PDGFRA ITGB1 TP53 DLL4 PTN VEGFD PIK3CA COL18A1 CD36 MAPK14 BAIAP3 TGFB1 PTEN JUN PGF PDGFB PTK2 FN1 CD34 TNC IL1B AKT1 ADAMTSL1 ANGPT2 BIRC5 FGF2 PTGS2 GDF2 WARS1 CEACAM1 MMP14 ANGPT4 BSG MMP3 EPAS1 VEGFB BMP6 VWF VTN PF4 VHL CCN2 HIF1A MMP1 EFNB2 ADGRB3 TIE1 PPARG EPHA1 TIMP3 TEK TIMP2 SRC CCL2 ECM1 ID1 PIK3CG F3 THBS2 NOS2 TGFBR1 CASP3 CD47 PRKCA SETD2 COL4A2 CXCL8 ADM AGTR1 NOTCH1 TIMP1 ADGRB2 ITGB3 FGFR3 NDP THBS1 HGF SERPINF1 ADGRB1 TGFA VASH2 RHOJ IFNG COL4A3 FGF1 ITGAV CTNNB1 FZD4 EPHA2 MET TNF KDR VASH1 MAPK1 MMP9 ANPEP SMAD4 MMP7 PECAM1 LEP FGFR2 EGF COL4A1 JAK2 RHOA EGFR CXCL10 AIMP1 HRG ENG EGLN1 NOS3 ACVRL1 TGFB2 SOD2 FLT1 SERPINE1 VEGFA MCAM ANG IL6 MAPK3 PDGFA MMP2 ROBO4 PTGS1
